Paper: PMC6522926
Source: Rummagene, which extracts columns of genes from supplementary tables. Genes are given as human symbols even where the study used another organism, and not in the table's order.

Column: mmr-19-06-5087.nxml--A_Rat
Caption: Thermo Fisher Scientific, Inc., Pittsburgh, PA, USA according to the manufacturer's protocols. The primers (**Table I**)  Primers for reverse transcription-semi-quantitative polymerase chain reactionGeneESR1ESR2PPARαACACAPLIN2FASNCD36GAPDHB, Mouse
Genes (7): ACACA, CD36, ESR1, ESR2, FASN, GAPDH, PLIN2
